Paper: PMC11782597 (part 1 of 4)
Source: Rummagene, which extracts columns of genes from supplementary tables. Genes are given as human symbols even where the study used another organism, and not in the table's order.

Column: 41598_2025_86222_MOESM1_ESM.xlsx-ST1-Unnamed_1
Genes (1184): A2M, A2ML1, A4GNT, ABLIM3, ACAA1, ACADSB, ACADVL, ACAN, ACAP2, ACAT2, ACE, ACOT13, ACP1, ACP5, ACP6, ACTN1, ACVRL1, ACY1, ACYP2, ADAM22, ADAMTS13, ADAMTS15, ADAMTS5, ADAMTSL1, ADAMTSL2, ADGRE2, ADGRF5, ADGRG1, ADH1A, ADH1B, ADH1C, ADH7, ADI1, ADIPOQ, ADPRS, ADSS1, AGER, AGFG1, AGRN, AGT, AHSG, AIF1, AIF1L, AK1, AKR1A1, AKR1B1, AKR1C3, AKR7A2, AKR7A3, ALAD, ALCAM, ALDH1A1, ALDH3A1, ALDH3B1, ALDOA, ALDOC, ALKBH3, ALPG, AMIGO2, ANG, ANGPT2, ANGPTL1, ANKRD27, ANXA1, ANXA11, ANXA5, AOC1, AOC2, AP2A2, APCS, APLP1, APLP2, APMAP, APOA4, APOB, APOBEC3G, APOC3, APOF, APOL1, APOM, APP, APRT, ARB2A, ARFIP1, ARG1, ARHGAP25, ARHGAP45, ARHGEF25, ARL3, ARL4D, ARRB1, ARSB, ARSK, ASAH2, ASL, ASPH, ASRGL1, ATF6, ATF6B, ATRN, ATXN3, AZGP1, B3GALT6, B3GLCT, B3GNT2, B4GALT1, B4GALT2, B4GALT6, B4GALT7, BAG1, BCAM, BCAN, BDH2, BGN, BID, BIN1, BLVRA, BLVRB, BMP10, BMPER, BOC, BPHL, BPIFA2, BPNT1, BPNT2, BRSK2, BST1, BTC, BTD, BTNL9, C1GALT1C1, C1QC, C1QTNF3, C1QTNF5, C1QTNF9, C1RL, C1orf198, C1orf56, C5, C7, CA1, CA10, CA11, CA13, CA3, CA6, CA8, CADM1, CADM3, CALB2, CALCB, CAPG, CARD19, CASP3, CASS4, CAT, CBLN1, CBLN4, CCDC134, CCDC80, CCL11, CCL14, CCL17, CCL22, CCL23, CCL25, CCL28, CCL4L1, CCM2, CCN4, CCNH, CCS, CCT5, CD109, CD160, CD177, CD200, CD200R1, CD209, CD244, CD248, CD274, CD300A, CD300C, CD33, CD36, CD4, CD46, CD48, CD55, CD58, CD59, CD5L, CD7, CD72, CD86, CD8A, CD93, CDCP1, CDH17, CDH5, CDHR5, CDKN1B, CDON, CEACAM8, CEL, CELA2A, CETN3, CFHR4, CFI, CFL2, CFP, CHAD, CHGB, CHI3L1, CHI3L2, CHKB, CHL1, CHMP2A, CHRD, CHST11, CHST12, CHST15, CHST4, CILP2, CINP, CLEC12A, CLEC4C, CLIC5, CLINT1, CLMP, CLN5, CLPS, CLSTN1, CLSTN2, CMPK1, CNDP1, CNN1, CNRIP1, CNTFR, CNTN1, CNTN2, CNTN4, COCH, COL10A1, COL18A1, COL2A1, COL3A1, COL6A1, COL6A2, COL6A3, COL9A1, COLEC12, COMP, CPA4, CPB1, CPLX1, CPLX2, CPM, CPNE1, CPOX, CPQ, CPZ, CR2, CRABP2, CRADD, CRAT, CREB3L4, CREG1, CRELD1, CRIPTO, CRISP2, CRISPLD2, CRKL, CRLF1, CRNN, CROT, CRTAC1, CRTAM, CRYBB1, CRYGD, CRYZ, CSF1R, CSF2RB, CSGALNACT2, CST4, CST5, CST7, CTRB2, CTSO, CTSZ, CX3CL1, CXCL1, CXCL10, CXCL12, CXCL16, CXCL5, CXCL6, CXCL8, CYB5A, CYB5D2, CYB5R2, CYRIB, DAPP1, DARS2, DBNL, DCLK1, DCTD, DCTPP1, DCXR, DDOST, DDT, DECR1, DEFA5, DEFB104A, DEFB4A, DKK3, DLD, DLG3, DLK2, DLL1, DLL4, DMKN, DNAJB1, DNAJB12, DNAJB14, DNAJB4, DNAJB6, DNAJB9, DNAJC10, DNER, DNPH1, DPEP1, DPEP2, DPP7, DPT, DPY30, DSCAM, DSG2, DTD1, DTD2, DTYMK, DUT, DYNLL2, EBI3, ECH1, ECHS1, ECI1, ECI2, ECM1, EDA, EDA2R, EDIL3, EFNA3, EFNA4, EFNB2, EGF, EGFL6, EGFLAM, EGFR, EGLN1, ELANE, ELMO1, EMILIN3, ENG, ENGASE, ENO1, ENPEP, ENPP6, ENPP7, ENTPD5, ENTPD6, EPB41, EPHA1, EPHA10, EPHA2, EPHA4, EPHB1, EPHB4, EPO, EPYC, ERAP1, ERBB3, ERO1B, ESAM, ESD, ESM1, ESS2, ETFA, EVA1C, EVL, F11, F7, F8, F9, FABP1, FAH, FAIM, FAM171A1, FAM171B, FAM234B, FAM3D, FASN, FBLN1, FBLN5, FBP1, FBP2, FCER2, FCGR2A, FCGR2B, FCMR, FCRL1, FCRL4, FCRL6, FER, FETUB, FGF23, FGFBP3, FGFR3, FGL1, FGR, FIS1, FJX1, FKBP14, FKBP1B, FKBP2, FKBP4, FKBP7, FLII, FLRT2, FLT1, FLT4, FMOD, FOLR2, FOXO3, FRZB, FSTL1, FSTL3, FSTL4, FSTL5, FTCD, FTL, G6PD, GALNT10, GALNT13, GALNT16, GALP, GAS1, GAS6, GATM, GBP1, GC, GCA, GCLM, GDF15, GFER, GFRA1, GFRA2, GFRAL, GGH, GGPS1, GHR, GHRL, GLA, GLB1, GLCE, GLIPR2, GLO1, GLRX, GLRX2, GLRX3, GLTPD2, GM2A, GMFG, GMPR2, GNGT2, GNLY, GNMT, GNPNAT1, GNPTG, GOLM2, GPC1, GPC5, GPCPD1, GPD1, GPNMB, GPX7, GRAMD1C, GRAP, GRB10, GREM1, GREM2, GSR, GSTO1, GSTP1, GSTT1, GSTZ1, GUK1, GZMA, GZMB, GZMK, H6PD, HADH, HAGH, HAMP, HAPLN4, HAVCR1, HAVCR2, HDGFL3, HDHD3, HEBP1, HEXB, HGD, HGFAC, HHIP, HIBCH, HK2, HMG20B, HMOX1, HNRNPAB, HPCAL1, HPGDS, HS6ST1, HS6ST3, HSD17B14, HSPA13, HSPE1, HSPG2, HTN3, HTRA1, HYAL1, IBSP, ICAM4, ICOSLG, IDH1, IDI1, IDI2, IDS, IDUA, IFI16, IFIT3, IFNAR1, IFNGR1, IFNLR1, IGBP1, IGDCC4, IGF2R, IGFBP1, IGFBP2, IGFBP3, IGFBP4, IGFBP5, IGFLR1, IGLL1, IGLON5, IGSF8, IL10RB, IL11RA, IL12B, IL12RB1, IL16, IL17B, IL17RA, IL18BP, IL18RAP, IL1R1, IL1R2, IL1RAP, IL20RA, IL22, IL22RA2, IL27RA, IL2RB, IL33R, IL36R, IL5RA, IL6ST, INPP5B, INSL5, IRAG1, IRF3, ISG15, ISOC1, ITIH3, ITIH5, ITPA, ITPKA, IVD, JAG1, JUND, KCNAB2, KDR, KIAA1549L, KIR2DL2, KIR2DL4, KIR2DL5A, KIR3DS1, KIRREL2, KL, KLC1, KLK10, KLK11, KLK12, KLK13, KLK14, KLK3, KLK7, KLK8, KLRB1, KPNA6, KREMEN1, KRT20, KRT5, KYAT3, KYNU, LAG3, LAMC2, LANCL1, LARGE1, LAYN, LCN1, LCN2, LCP1, LCT, LDHA, LDLRAP1, LECT2, LEP, LEPR, LGALS2, LGALS3, LGALS3BP, LGALS4, LGALS8, LGALS9, LGALSL, LGMN, LHB, LIFR, LILRA2, LILRA6, LILRB1, LILRB2, LILRB3, LIPN, LMAN2L, LOXL3, LRIG1, LRIG3, LRP10, LRP11, LRRC15, LRRC32, LRRTM4, LSAMP, LTBP4, LY75, LYPD3, LYPLAL1, LYVE1, LYZ, LZIC, MAD1L1, MAGI2, MAN2B2, MANBA, MANF, MANSC1, MANSC4, MAP1LC3A, MAPK12, MAPK13, MAPK8, MAPK9, MAPRE1, MARK3, MATN2, MATN4, MAX, MCEE, MCF2L, MCTS1, MDGA1, MDK, MET, METAP1, METTL24, MFAP4, MFGE8, MGAT1, MGAT4B, MICA, MINPP1, MMP1, MMP10, MMP12, MMP13, MMP19, MMP7, MMP8, MMP9, MPG, MPPED2, MPST, MRC1, MRC2, MSMP, MTHFD1, MTHFS, MTHFSD, MTRF1L, MUC16, MVD, MX1, MXRA7, MXRA8, MYBPC1, MYDGF, MYG1, MYOC, MYOM2, MYORG, MYZAP, NAAA, NAGK, NAGLU, NAGPA, NANS, NAPG, NAXE, NCAM1, NCAM2, NCAN, NCF1, NCR1, NDE1, NDST1, NECTIN4, NEK7, NELL1, NEO1, NETO1, NEU1, NHEJ1, NID2, NIT2, NLGN1, NLGN4X, NMB, NME2, NMRAL1, NMRK1, NMT2, NNMT, NOG, NOTCH1, NOTCH3, NPDC1, NPL, NPNT, NPPA, NPTX1, NPTX2, NPTXR, NPW, NQO1, NQO2, NRCAM, NRP1, NRP2, NT5C2, NT5C3A, NT5DC3, NT5M, NTN1, NTN4, NTNG1, NTRK2, NTS, NUCB1, NUDCD3, NUDT1, NUDT5, OBP2B, OLFM2, OLFML3, OMG, OPHN1, OSMR, OTC, OVCA2, OXT, PAICS, PAM, PATE4, PCBD1, PCBD2, PCDH9, PCNP, PCSK1, PCSK2, PCSK7, PDCD1LG2, PDCD6, PDCD6IP, PDGFRA, PDGFRB, PDGFRL, PDHX, PDLIM1, PDLIM4, PDXK, PEAR1, PEBP1, PECR, PENK, PET117, PEX14, PFKM, PGLS, PGLYRP1, PGLYRP2, PGLYRP3, PGM1, PGM2, PGRMC1, PHEX, PHPT1, PI3, PIGR, PIN4, PIP, PIR, PKDCC, PKP2, PLA2G12B, PLA2G2A, PLA2G7, PLAAT2, PLAT, PLCG1, PLCG2, PLD3, PLEKHA1, PLEKHA7, PLG, PLOD2, PLXNA1, PLXNA4, PLXNB2, PLXNC1, PMM2, PMVK, PNKP, PNLIP, PNLIPRP1, PNLIPRP2, PNP, POFUT1, POFUT3, POGLUT1, POGLUT3, POLI, POLM, POMC, POR, POSTN, PPA2, PPCS, PPIC, PPID, PPIE, PPIH, PPIL1, PPP1R1A, PPT1, PRCP, PRDX6, PREP, PRKCA, PRKCSH, PROC, PROK2, PROS1, PRSS1, PRSS2, PRSS22, PRSS27, PRSS57, PRTN3, PRXL2A, PSAPL1, PSAT1, PSG4, PSG5, PSG7, PSMB1, PSMB4, PSMD9, PSME1, PSME2, PTEN, PTGDS, PTGES2, PTGFRN, PTGR3, PTHLH, PTK7, PTN, PTP4A2, PTPN7, PTPN9, PTPRJ, PTPRS, PXDN, PYGL, QPCT, QSOX2, RAB1A, RAB21, RAB22A, RAD1, RAD23B, RARRES1, RARRES2, RBP1, RBP4, RBP5, RBP7, RCAN1, RCN1, REG3G, REG4, RELT, REN, RET, RETN, REXO2, RFESD, RGMB, RGS18, RIPK2, RNASE1, RNASE2, RNASE3, RNASE4, RNPEP, ROBO1, ROR1, ROR2, RPE, RPL12, RRM1, RSPO1, RSPO4, RTN4IP1, RTN4R, RTP4, S100A2, S100A4, S100A6, S100A7, SAR1A, SARS2, SCARF1, SCARF2, SCO2, SCUBE3, SDSL, SECTM1, SELP, SELPLG, SEMA3C, SEMA3E, SEMA3G, SEMA4A, SEMA4C, SEMA5A, SEMA7A, SEPSECS, SERPINA1, SERPINA11, SERPINA12, SERPINA5, SERPINA9, SERPINB1, SERPINB13, SERPINB4, SERPINB5, SERPINB8, SERPINC1, SERPIND1, SERPINF1, SERPINH1, SEZ6L, SFRP1, SFRP4, SFTPB, SFTPD, SGK3, SH2D1A, SH3BGRL2, SH3BP2, SH3GLB2, SHBG, SHH, SHMT1, SIAE, SIGLEC12, SIGLEC7, SIRPA, SIRPB1, SIRPG, SLAMF6, SLAMF7, SLIT2, SLITRK1, SLITRK3, SLITRK4, SLITRK5, SLITRK6, SMAD1, SMAP1, SMOC1, SMOC2, SMPDL3A, SNAP29, SNUPN, SNX1, SNX8, SORCS1, SORD, SPARC, SPARCL1, SPATA20, SPINK1, SPINK2, SPINK4, SPINK6, SPINK7, SPINK9, SPINT3, SPOCK2, SPON1, SPP1, SRA1, SRGN, SRI, SRL, ST6GALNAC6, ST8SIA6, STAMBP, STAMBPL1, STARD5, STAT1, STAT3, STAT6, STIM1, STUB1, STX4, STX7, STX8, SULT1A3, SUMO3, SWAP70, SYK, SYTL4, TACO1, TAFA5, TAGLN, TAPBPL, TAX1BP3, TBC1D5, TBCB, TBCE, TCEA2, TCL1A, TCN1, TEC, TEK, TEPSIN, TES, TFF1, TFF2, TFPI, TFPI2, TGFBR3, TGM3, TGM4, THBS4, THG1L, THPO, THSD1, THYN1, TIE1, TIGIT, TIMP1, TIMP2, TIMP4, TIRAP, TLE5, TLL1, TLR1, TLR2, TMEM132A, TMEM132B, TMEM190, TMEM9, TMPO, TNFAIP3, TNFAIP6, TNFAIP8, TNFRSF11B, TNFRSF17, TNFRSF1A, TNFRSF21, TNFSF12, TNFSF14, TNFSF15, TNR, TP53I3, TPM4, TPP1, TPST2, TREM1, TREM2, TREML1, TRIL, TRIM3, TRIP10, TSG101, TSSC4, TSTD1, TTL, TWSG1, TXNDC15, TXNL4B, UAP1, UBASH3B, UBE2F, UBLCP1, UBXN2B, UCMA, UGDH, UGP2, ULK3, UNC45A, UNC5B, UNC5D, UPP1, UROD, UROS, USP15, USP8, UST, VASN, VAT1, VAV1, VEGFC, VIM, VIT, VNN2, VOPP1, VPS26A, VTA1, VTI1B, VWA1, VWF, WFDC1, WFDC2, WFDC5, WFIKKN1, WFIKKN2, WIF1, WWOX, XCL2, XG, XPNPEP1, XRCC4, XXYLT1, YARS1, ZG16, ZG16B, ZYX

Column: 41598_2025_86222_MOESM1_ESM.xlsx-ST2-Unnamed_1
Genes (1857): A1BG, AAMDC, AARSD1, ABHD14B, ABO, ACAA1, ACADM, ACADSB, ACAN, ACE, ACE2, ACHE, ACOT13, ACOX1, ACP1, ACP5, ACP6, ACRBP, ACRV1, ACTA2, ACVRL1, ACY1, ACY3, ACYP1, ADA, ADA2, ADAM12, ADAM15, ADAM22, ADAM23, ADAM8, ADAM9, ADAMTS13, ADAMTS15, ADAMTS16, ADAMTS4, ADAMTS8, ADAMTSL2, ADAMTSL4, ADAMTSL5, ADD1, ADGRB3, ADGRD1, ADGRE1, ADGRE2, ADGRE5, ADGRG1, ADH1B, ADH4, ADIPOQ, ADM, AFAP1, AFM, AFP, AGR2, AGRN, AGRP, AGT, AGXT, AHCY, AHNAK, AHNAK2, AHSG, AIF1L, AK2, AKR1B1, AKR1C4, AKR7L, AKT3, ALCAM, ALDH1A1, ALDH3A1, ALDH5A1, ALPP, AMBP, AMIGO2, AMN, AMOTL2, AMPD3, AMY1A, AMY2A, AMY2B, ANG, ANGPT1, ANGPT2, ANGPTL1, ANGPTL3, ANGPTL4, ANGPTL7, ANKMY2, ANKRD54, ANPEP, ANXA11, ANXA2, ANXA3, ANXA5, AOC1, AOC3, AP1G2, APBB1IP, APCS, APEX1, APOA1, APOA2, APOA4, APOBR, APOC1, APOD, APOE, APOF, APOH, APOL1, APP, APPL2, APRT, ARB2A, AREG, ARFIP1, ARG1, ARG2, ARHGAP25, ARHGAP45, ARHGEF10, ARHGEF5, ARL2BP, ARSA, ARSB, ART5, ASAH1, ASAH2, ASGR1, ASGR2, ASPN, ASPSCR1, ASRGL1, ATG4A, ATOX1, ATP5IF1, ATRAID, ATRN, ATXN10, ATXN3, AXL, B3GNT7, B4GALT1, B4GAT1, BACC1, BAG3, BAIAP2, BANK1, BCAM, BCAN, BCAT1, BCHE, BCL2L15, BCR, BGLAP, BID, BIN2, BIRC2, BLMH, BLNK, BLVRB, BMP10, BMP6, BMPER, BNIP3L, BOC, BOLA1, BOLA2, BPIFA2, BPIFB1, BPIFB2, BRSK2, BSG, BST1, BST2, BTC, BTD, C19orf12, C1GALT1C1, C1QA, C1QL2, C1QTNF1, C1QTNF5, C1QTNF6, C1QTNF9, C1R, C1RL, C1S, C1orf116, C2CD2L, C2orf69, C3, C5, C6orf58, C7, C8B, C9, CA1, CA12, CA13, CA14, CA2, CA3, CA4, CA5A, CA6, CA9, CACNB3, CALB1, CALB2, CALCA, CALCB, CALCOCO1, CALCOCO2, CAMKK1, CANT1, CAPG, CAPS, CARHSP1, CASP10, CASP3, CASP7, CASP8, CASP9, CAT, CBLIF, CBLN4, CBS, CC2D1A, CCDC134, CCDC50, CCDC80, CCER2, CCL11, CCL13, CCL14, CCL16, CCL17, CCL18, CCL19, CCL2, CCL20, CCL21, CCL22, CCL23, CCL24, CCL25, CCL26, CCL27, CCL28, CCL3, CCL4, CCL5, CCL7, CCL8, CCN1, CCN2, CCN3, CCN4, CCS, CD101, CD14, CD160, CD163, CD164, CD164L2, CD177, CD1C, CD200, CD200R1, CD207, CD209, CD22, CD226, CD244, CD248, CD27, CD274, CD276, CD28, CD2AP, CD300A, CD300C, CD300E, CD300LF, CD300LG, CD302, CD33, CD34, CD36, CD38, CD4, CD40, CD40LG, CD46, CD48, CD5, CD55, CD58, CD59, CD5L, CD6, CD63, CD69, CD7, CD70, CD72, CD74, CD79B, CD80, CD83, CD84, CD86, CD8A, CD99L2, CDA, CDC27, CDCP1, CDH15, CDH17, CDH2, CDH23, CDH3, CDH5, CDH6, CDHR1, CDHR2, CDHR5, CDKN1A, CDNF, CDON, CEACAM1, CEACAM16, CEACAM19, CEACAM20, CEACAM21, CEACAM5, CEACAM6, CEACAM8, CELA2A, CELA3A, CELSR2, CEMIP2, CENPF, CEP112, CEP152, CEP170, CEP20, CEP43, CEP85, CERT1, CES1, CES2, CES3, CETN3, CFD, CFH, CFHR2, CFHR4, CFHR5, CFI, CFP, CGB3, CGREF1, CHAC2, CHAD, CHCHD10, CHCHD6, CHGA, CHGB, CHI3L1, CHIT1, CHL1, CHLSN, CHMP1A, CHMP6, CHRDL2, CIAPIN1, CILP, CIT, CKAP4, CKMT1A, CLC, CLEC10A, CLEC11A, CLEC12A, CLEC14A, CLEC1A, CLEC1B, CLEC3B, CLEC4A, CLEC4C, CLEC4D, CLEC4G, CLEC4M, CLEC5A, CLEC6A, CLEC7A, CLGN, CLIC5, CLIP2, CLMP, CLPS, CLSTN2, CLSTN3, CLU, CLUL1, CMC1, CNDP1, CNPY4, CNTN1, CNTN2, CNTN3, CNTN4, CNTN5, CNTNAP2, COCH, COL15A1, COL18A1, COL1A1, COL24A1, COL28A1, COL2A1, COL3A1, COL4A1, COL5A1, COL6A3, COL9A1, COLEC12, COMMD1, COMP, COMT, COQ7, CPA1, CPA2, CPA4, CPB1, CPB2, CPE, CPM, CPOX, CPPED1, CPQ, CPVL, CPXM1, CPXM2, CR1, CR2, CRACR2A, CRADD, CREG1, CRELD1, CRELD2, CRH, CRHBP, CRIM1, CRIP2, CRIPTO, CRISP2, CRISP3, CRNN, CRTAC1, CRTAM, CRYBB1, CRYGD, CRYM, CRYZL1, CSF1, CSF1R, CSF2, CSF2RB, CSF3, CSF3R, CSPG4, CST1, CST3, CST5, CST6, CST7, CTBS, CTHRC1, CTRB1, CTRC, CTRL, CTSB, CTSC, CTSD, CTSE, CTSF, CTSH, CTSL, CTSO, CTSS, CTSV, CTSZ, CWC15, CX3CL1, CXADR, CXCL1, CXCL10, CXCL11, CXCL12, CXCL13, CXCL14, CXCL16, CXCL17, CXCL5, CXCL6, CXCL8, CXCL9, CYB5R2, CYTL1, DAPK2, DAPP1, DARS1, DBH, DBI, DBNL, DCBLD2, DCC, DCTPP1, DCXR, DDAH1, DDC, DDHD2, DDI2, DDT, DECR1, DEFA1, DEFB104A, DEFB4A, DFFA, DGCR6, DHRS4L2, DIPK2B, DKK1, DKK3, DKK4, DKKL1, DLK1, DLL1, DMP1, DNAJA4, DNAJB6, DNAJC21, DNAJC6, DNER, DNM1, DNMBP, DNPEP, DNPH1, DOC2B, DOK2, DPEP1, DPEP2, DPP10, DPP4, DPP6, DPT, DPY30, DRAXIN, DRC8, DSC2, DSCAM, DSG2, DSG3, DSG4, DTD1, DTX3, DTYMK, DUSP29, DYNLT1, EBAG9, EBI3, ECE1, ECHDC3, ECHS1, ECI2, ECM1, EDA2R, EDAR, EDDM3B, EDN1, EFCAB14, EFEMP1, EFHD1, EFNA1, EFNA4, EGF, EGFL7, EGFLAM, EGFR, EGLN1, EHD3, EIF2AK2, EIF2AK3, EIF4G3, EIF5, ELAC1, ELN, ELOA, ENAH, ENDOU, ENG, ENO1, ENO2, ENO3, ENPEP, ENPP2, ENPP5, ENPP6, ENPP7, ENSA, ENTPD5, ENTPD6, ENTR1, EPHA1, EPHA2, EPHA4, EPHB4, EPHB6, EPHX2, EPO, EPPK1, EPS8L2, ERBB2, ERBB3, ERBB4, ERC2, EREG, ERI1, ERMAP, ERN1, ERP44, ESAM, ESM1, ESYT2, EVI5, EXTL1, EZR, F10, F11, F11R, F12, F13B, F2, F2R, F3, F7, F9, FABP1, FABP2, FABP3, FABP4, FABP5, FABP6, FABP9, FADD, FAM13A, FAM171B, FAM20A, FAM3B, FAM3C, FAM3D, FAP, FAS, FASLG, FBLN2, FBN2, FBP1, FCAMR, FCAR, FCER1A, FCER2, FCGR2A, FCGR2B, FCGR3B, FCN1, FCN2, FCRL1, FCRL2, FCRL3, FCRL6, FCRLB, FES, FETUB, FGA, FGF2, FGF21, FGF23, FGF5, FGFBP1, FGFBP2, FGFBP3, FGFR2, FGFR4, FGL1, FGR, FHIT, FIS1, FKBP14, FKBP1B, FKBP4, FKBP5, FLRT2, FLT1, FLT3, FLT4, FN1, FNDC1, FOLH1, FOLR1, FOLR2, FOLR3, FOXJ3, FOXO1, FRZB, FSHB, FST, FSTL1, FSTL3, FTCD, FUCA1, FUOM, FURIN, FUT3, FUT8, FXN, FXYD5, GAGE2A, GAL, GALNT10, GALNT2, GALNT3, GALNT5, GALNT7, GAS2, GAS6, GASK1A, GATD3, GBP1, GBP2, GBP4, GC, GCHFR, GCLM, GCNT1, GDF15, GDNF, GFAP, GFER, GFRA1, GFRA2, GFRA3, GFRAL, GGACT, GGCT, GGH, GGT1, GGT5, GHR, GHRL, GIMAP7, GIPC2, GIPC3, GIT1, GLA, GLB1, GLO1, GLRX, GLRX5, GLT8D2, GM2A, GMFG, GMPR, GMPR2, GNAS, GNLY, GNPDA1, GNPDA2, GOLGA3, GOLM2, GORASP2, GP1BA, GP1BB, GP2, GP5, GP6, GPA33, GPC1, GPC5, GPD1, GPHA2, GPIHBP1, GPNMB, GPR158, GPR15LG, GPR37, GPRC5C, GRAP2, GRHPR, GRIK2, GRK5, GRN, GRP, GSN, GSR, GSTA1, GSTA3, GSTM4, GSTP1, GSTT2B, GUCA2A, GUSB, GZMA, GZMB, GZMH, HADH, HAGH, HAVCR1, HAVCR2, HBQ1, HBZ, HCLS1, HDDC2, HDGF, HEBP1, HEG1, HEPH, HEXIM1, HGF, HGFAC, HIP1R, HJV, HMBS, HMCN2, HMOX1, HMOX2, HNMT, HPCAL1, HPGDS, HPSE, HRC, HRG, HS1BP3, HS3ST3B1, HS6ST1, HS6ST2, HSBP1, HSD17B14, HSDL2, HSPA2, HSPB1, HSPG2, HYAL1, HYOU1, ICAM1, ICAM2, ICAM3, ICAM4, ICAM5, ICOSLG, IDI2, IDO1, IDS, IDUA, IFI30, IFIT3, IFNAR1, IFNGR1, IFNGR2, IFNLR1, IGBP1, IGDCC4, IGF1R, IGF2R, IGFBP2, IGFBP3, IGFBP6, IGFBP7, IGFBPL1, IGHMBP2, IGSF21, IGSF3, IGSF8, IGSF9, IL10, IL10RA, IL10RB, IL12A, IL12B, IL12RB1, IL13RA1, IL15RA, IL16, IL17C, IL17D, IL17F, IL17RA, IL17RB, IL18, IL18BP, IL18R1, IL19, IL1R1, IL1R2, IL1RAP, IL1RN, IL20RA, IL22, IL22RA1, IL2RA, IL31RA, IL32, IL33, IL33R, IL34, IL36A, IL36G, IL36R, IL4R, IL5RA, IL6R, IL6ST, IL7, IL7R, IMMT, IMPA1, INHBB, INHBC, INPP1, INPP5D, INSL4, INSL5, IPCEF1, IQGAP2, IRAK4, ISLR2, ISM1, IST1, ITGA11, ITGA2, ITGA6, ITGAL, ITGAM, ITGAV, ITGB2, ITGB5, ITGB6, ITGB7, ITGBL1, ITIH1, ITIH3, ITIH4, ITIH5, ITM2A, ITPA, ITPR1, JAM3, KAZALD1, KDR, KEL, KHK, KIAA0319, KIF1C, KIR2DL2, KIR2DL3, KIR2DS4, KIR3DL1, KIR3DL2, KIRREL2, KIT, KITLG, KLB, KLK1, KLK10, KLK11, KLK12, KLK13, KLK14, KLK15, KLK3, KLK4, KLK6, KLK7, KLK8, KLKB1, KLRB1, KLRD1, KLRF1, KLRK1, KRT19, KRT5, KYNU, L1CAM, LACTB2, LAG3, LAIR1, LAIR2, LAMA4, LAMB1, LAMP1, LAMP2, LAMP3, LAYN, LBP, LCAT, LCN15, LCN2, LCP1, LDLRAP1, LECT2, LEFTY2, LEPR, LGALS1, LGALS3, LGALS3BP, LGALS4, LGALS7, LGALS8, LGALS9, LGMN, LHB, LIFR, LILRA2, LILRA3, LILRA5, LILRA6, LILRB1, LILRB2, LILRB4, LILRB5, LIPF, LONP1, LPA, LPCAT2, LPL, LPO, LRCH4, LRG1, LRIG1, LRIG3, LRP11, LRPAP1, LRRC25, LRRC37A2, LRRC38, LRRFIP1, LRRN1, LRTM2, LSP1, LTA4H, LTBP2, LTBP3, LTBR, LUZP2, LXN, LY6D, LY75, LY9, LY96, LYAR, LYPD3, LYPD8, LYSMD3, LYVE1, LYZL2, LZTFL1, M6PR, MAD1L1, MAGED1, MAMDC2, MAN1A2, MAN2B2, MANF, MANSC4, MAP2, MAP2K1, MAP4K5, MAPK13, MAPK9, MAPKAPK2, MARCO, MASP1, MATN2, MATN3, MAVS, MAX, MBL2, MCAM, MCEE, MCEMP1, MCFD2, MDGA1, MDH1, MDK, MECR, MEGF10, MEGF11, MEGF9, MELTF, MEP1A, MEP1B, MEPE, MERTK, MET, METAP1D, MFAP4, MFAP5, MFGE8, MGLL, MGMT, MIA, MICALL2, MIF, MILR1, MINDY1, MINK1, MITD1, MME, MMP1, MMP10, MMP12, MMP3, MMP7, MMP8, MMP9, MMUT, MOCS2, MPHOSPH8, MPI, MPO, MRC1, MRI1, MSLN, MSMB, MSR1, MSRA, MST1, MSTN, MTHFD2, MTHFSD, MTIF3, MTSS2, MTUS1, MUC13, MUC16, MUC2, MVK, MXRA8, MYDGF, MYOC, MYOM2, MYOM3, MZB1, NAA80, NAAA, NADK, NAGA, NAGK, NAGPA, NAP1L4, NAPRT, NBL1, NBN, NCAM1, NCAN, NCF2, NCR1, NCR3LG1, NCS1, NECTIN2, NECTIN4, NELL1, NELL2, NEO1, NEXN, NFATC1, NFE2, NFKB1, NFKBIE, NFU1, NHERF1, NHERF2, NHLRC3, NID1, NID2, NINJ1, NIT1, NIT2, NME3, NMI, NMNAT1, NOMO1, NOS1, NOS2, NOTCH1, NOTCH2, NOTCH3, NPC2, NPHS1, NPL, NPPB, NPTX1, NPTX2, NPTXR, NPY, NRCAM, NRP1, NRP2, NRTN, NSFL1C, NT5C, NT5C3A, NT5E, NTF3, NTRK2, NTRK3, NUB1, NUCB2, NUDT16, NUDT2, NUDT5, NUMB, NXPH3, OBP2B, OCLN, ODAM, OGA, OGFR, OGN, OLFM4, OLR1, OMD, OMG, OMP, OPHN1, OPLAH, OPTC, ORM1, OSCAR, OSM, OSMR, OSTN, OTOA, OXT, P4HB, PACS2, PADI2, PADI4, PAEP, PAFAH2, PAG1, PALM, PALM2AKAP2, PAM, PAMR1, PAPPA, PARD3, PARK7, PARP1, PBLD, PCBD1, PCDH1, PCDH12, PCDH17, PCDH7, PCDH9, PCDHB15, PCOLCE, PCSK7, PCSK9, PDCD1LG2, PDCD5, PDCD6, PDE5A, PDGFA, PDGFC, PDGFRA, PDGFRB, PDIA3, PDIA4, PDIA5, PDZD2, PDZK1, PEAR1, PECR, PENK, PEPD, PER3, PF4, PFKFB2, PGA4, PGD, PGLYRP1, PGLYRP2, PGLYRP4, PHACTR2, PHYKPL, PI16, PI3, PIBF1, PIGR, PIK3AP1, PIK3IP1, PILRA, PILRB, PINLYP, PKD2, PKLR, PKN3, PLA2G10, PLA2G15, PLA2G1B, PLA2G2A, PLA2G4A, PLA2G7, PLAT, PLAU, PLAUR, PLB1, PLCB2, PLEKHO1, PLG, PLIN1, PLIN3, PLSCR3, PLTP, PLXDC1, PLXDC2, PLXNA4, PLXNB2, PLXNB3, PM20D1, PMM2, PMVK, PNLIPRP2, PODXL, POF1B, POMC, PON1, PON2, PON3, PPBP, PPCDC, PPL, PPM1F, PPP1R14A, PPP1R14D, PPP2R5A, PRAP1, PRCP, PRDX1, PRDX3, PRDX5, PRDX6, PRELP, PRG2, PRG3, PRKAB1, PRKAR2A, PRKG1, PRND, PROC, PROCR, PROK1, PROS1, PRR4, PRRT3, PRSS2, PRSS22, PRSS27, PRSS53, PRSS8, PRTFDC1, PRTG, PRTN3, PSAP, PSAPL1, PSCA, PSG1, PSMD9, PSME1, PSME2, PSMG3, PSRC1, PSTPIP2, PTGES2, PTGR1, PTH1R, PTK7, PTN, PTPRB, PTPRC, PTPRF, PTPRH, PTPRK, PTPRM, PTPRN2, PTPRR, PTPRS, PTPRZ1, PTRHD1, PTS, PTX3, PVALB, PVR, PXDNL, PXN, PYDC1, PYY, PZP, QPCT, QSOX1, RAB11FIP3, RAB2B, RAB33A, RAB44, RAB6A, RABEPK, RABGAP1L, RAD23B, RALB, RANBP1, RARRES1, RARRES2, RASSF2, RBKS, RBM17, RBP1, RBP2, RBP5, RBPMS2, RECK, REEP4, REG1A, REG1B, REG3A, REG3G, REG4, RELT, REN, RET, RETN, RGMA, RGMB, RHOC, RIDA, RIGI, RILP, RILPL2, RLN2, RNASE1, RNASE10, RNASE3, RNASE4, RNASE6, RNASEH2A, RNASET2, RNF149, RNF43, ROBO1, ROBO2, ROBO4, ROR1, RP2, RPA2, RPE, RPL14, RRM2B, RSPO1, RSPO3, RTBDN, RTN4IP1, RTN4R, RWDD1, S100A11, S100A12, S100A13, S100A14, S100A16, S100A4, S100G, SAA4, SAMD9L, SAT2, SAXO6, SCAMP3, SCARA5, SCARB2, SCARF1, SCARF2, SCG3, SCGB1A1, SCGB3A1, SCGB3A2, SCLY, SCN4B, SCPEP1, SCRN1, SDC1, SDC4, SDCCAG8, SDK2, SEC31A, SEL1L, SELE, SELENOP, SELL, SELP, SELPLG, SEMA3F, SEMA4C, SEMA4D, SEMA6C, SEMA7A, SEPTIN8, SEPTIN9, SERPINA1, SERPINA11, SERPINA12, SERPINA3, SERPINA4, SERPINA5, SERPINA7, SERPINA9, SERPINB1, SERPINB5, SERPINB6, SERPINB8, SERPINB9, SERPINC1, SERPIND1, SERPINE1, SERPINE2, SERPINF1, SERPINF2, SERPING1, SERPINH1, SERPINI1, SERPINI2, SESTD1, SETMAR, SEZ6, SEZ6L, SEZ6L2, SF3B4, SFRP1, SFRP4, SFTPA1, SFTPA2, SFTPD, SGSH, SH2D1A, SH3BP1, SH3GLB2, SHBG, SHH, SHISA5, SHMT1, SHPK, SIAE, SIGLEC1, SIGLEC10, SIGLEC5, SIGLEC6, SIGLEC7, SIGLEC8, SIGLEC9, SIL1, SIRPA, SIRPB1, SIRT2, SKAP1, SLA2, SLAMF1, SLAMF6, SLAMF7, SLAMF8, SLC16A1, SLC27A4, SLC39A14, SLC39A5, SLC4A1, SLIT2, SLITRK1, SLITRK2, SLITRK6, SLMAP, SLURP1, SMAD3, SMOC1, SMOC2, SMPD1, SMPDL3A, SNAP25, SNAP29, SNCG, SNED1, SNX15, SNX18, SNX2, SNX9, SOD1, SOD2, SOD3, SORCS2, SORD, SORT1, SOST, SPACA5, SPAG1, SPARC, SPARCL1, SPESP1, SPINK1, SPINK2, SPINK4, SPINK5, SPINK6, SPINK8, SPINT1, SPINT2, SPINT3, SPOCK1, SPON1, SPON2, SPP1, SPRED2, SPRR3, SPRY2, SPTLC1, SRPX, SSC4D, SSC5D, SSNA1, ST13, ST3GAL1, ST6GAL1, STAB2, STAMBP, STAT2, STC1, STK4, STX16, STX7, STX8, SUGP1, SULT1A1, SULT2A1, SUMF1, SUMF2, SUOX, SUSD1, SUSD2, SUSD4, SV2A, SWAP70, SYAP1, SYTL4, TACC3, TACSTD2, TAFA5, TALDO1, TBC1D17, TBC1D23, TBCA, TBCC, TCL1A, TCN1, TCN2, TCOF1, TCTN3, TDP1, TDRKH, TEF, TEK, TEX101, TF, TFF1, TFF2, TFF3, TFPI, TFPI2, TFRC, TG, TGFA, TGFB1, TGFB2, TGFBI, TGFBR2, TGFBR3, TGM2, TGOLN2, THBD, THBS2, THBS4, THOP1, THPO, THSD1, THTPA, THY1, TIE1, TIGAR, TIGIT, TIMD4, TIMM10, TIMP1, TIMP2, TIMP3, TIMP4, TINAGL1, TIPE2, TJAP1, TK1, TLR1, TLR3, TLR4, TMED8, TMEM106A, TMEM132A, TMEM25, TMPRSS11D, TMPRSS15, TMPRSS5, TNC, TNFAIP2, TNFAIP8, TNFRSF10A, TNFRSF10B, TNFRSF11A, TNFRSF11B, TNFRSF12A, TNFRSF13B, TNFRSF13C, TNFRSF14, TNFRSF17, TNFRSF19, TNFRSF1A, TNFRSF1B, TNFRSF21, TNFRSF6B, TNFRSF8, TNFRSF9, TNFSF10, TNFSF11, TNFSF12, TNFSF13, TNFSF13B, TNFSF14, TNFSF8, TNR, TOP2B, TOR1AIP1, TP53, TP53I3, TPK1, TPMT, TPP1, TPPP3, TPR, TPSAB1, TPSD1, TRDMT1, TREH, TREM2, TREML2, TRIM21, TRIM25, TRIM5, TRIM58, TSC22D1, TSPAN1, TSPAN15, TSPAN8, TSPYL1, TST, TTF2, TTR, TWF2, TXN, TXNDC15, TXNDC5, TXNDC9, TXNRD1, TYMP, TYRO3, TYRP1, UBAC1, UBE2L6, UBXN1, ULBP2, UMOD, UNC5D, UPB1, UROD, UROS, USP28, USP8, UXS1, VAMP5, VAMP8, VASH1, VASN, VAT1, VAV3, VCAM1, VCAN, VCPKMT, VEGFA, VEGFB, VEGFC, VEGFD, VGF, VIT, VMO1, VNN1, VNN2, VSIG10, VSIG10L, VSIG2, VSIG4, VSIR, VSNL1, VSTM1, VSTM2L, VTCN1, VTI1A, VWA1, VWC2, VWC2L, VWF, WARS1, WASF1, WASF3, WASHC3, WFDC1, WFDC12, WFDC2, WFIKKN1, WFIKKN2, WIF1, WNT9A, WWP2, XCL1, XG, XPNPEP2, XRCC4, YAP1, YES1, YOD1, ZBP1, ZBTB16, ZFYVE19, ZP3
